Paper: PMC11471883
Source: Rummagene, which extracts columns of genes from supplementary tables. Genes are given as human symbols even where the study used another organism, and not in the table's order.

Column: CAM4-13-e70190-s002.docx-0-Genes
Genes (27): TIMP1, CDK6, IFI27, BAK1, CDK2, MMP9, TIMP3, ITGAV, ITGA5, TIMP4, MMP1, TP53, CDK4, MMP2, MMP14, CDKN2D, CASP9, CDK3, SUZ12, BCL2, BAX, BAD, GAPDH, MMP3, ITGB1, ZEB1, TIMP2
